Paper: PMC4182888 (part 2 of 2)
Gene lists read by software from the paper's tables and supplementary files (Rummagene). Names were converted to human gene symbols, whatever the organism studied; row order is not kept.

Column: 12864_2014_6490_MOESM16_ESM.xlsx-up-mRNA-Unnamed_4
Genes (67): GINS4, EXTL3, IFNAR2, GRB2, TET2, NR6A1, ACKR3, C8orf34, AP3S2, SULF2, TMEM107, ERI1, EEPD1, SLC24A4, PCNX2, KREMEN1, PLOD1, B3GNT5, ING5, PPFIBP1, IFNAR1, DHX32, WBP1L, CTSH, PGPEP1, RPTOR, HIPK2, RAP1GAP2, CDC50A, NRG1, TMEM170B, MICALL2, PDLIM7, GATA4, EIF4G3, MTF1, ZDHHC22, ADGRV1, CLN8, PLVAP, RFC2, MBOAT7, CLCN5, P4HB, PAM, AFMID, OPRL1, KCNC3, MLEC, SIX3, BEST3, CMTM4, SSX2, HIP1, PLXNB2, CLTCL1, ITSN1, CLEC1A, HTRA1, PTPRJ, FRY, BCAS1, MSRB1, IFNGR2, PINK1, SH3BP2, TESK2

Column: 12864_2014_6490_MOESM16_ESM.xlsx-up-mRNA-Unnamed_6
Genes (171): MYOF, HBEGF, LATS2, EFNA4, CDKN1A, ANKRD36B, SLC4A1, NPTX1, DUSP18, SNX30, MDM2, CALCRL, ABHD11, MANBAL, GBE1, NEDD4L, CLMN, CLPTM1, DENND11, ZBTB34, LRRC27, SNX27, OCRL, SCAMP4, REV3L, CEP170, BPNT2, KLB, PLXNB2, HIC2, ABCC6, SEMA3C, IL1RAP, SRCAP, PAPSS1, TRIM39, SLC38A10, LASP1, NECTIN2, SIRPA, ZKSCAN5, ADGRV1, METTL6, UCK1, PLA2G15, BCKDK, FCHO2, KCNK6, SRGAP2, RSPH9, ATP6AP1, ZNF385A, MOB3B, CYP1A1, PEDS1, AHRR, KLHL8, CIRBP, GLTP, LCORL, CES2, CLEC12B, RAP2B, ATP8B3, MFAP5, DHRS9, PAPOLA, ANO6, CCDC88A, ZNF646, TMED9, PDIA3, COL9A1, DRD2, MLEC, GPNMB, NCF2, NRP1, DOCK5, SMUG1, SRRM3, PEX11A, ATP6V0A1, APH1B, SRD5A1, SCN5A, ITGAV, F11R, ASPHD1, ACVR1, RTN2, SLC44A1, LPO, LCOR, DNAL1, TCF23, TNFRSF10D, PDLIM5, CHD2, ABCA1, NFASC, PSD3, GATA4, CYFIP1, NIBAN2, NFYA, KANK2, FGD4, DOT1L, CD9, WIPF2, RAP1GAP2, PCNX2, PNKD, AVL9, GLIPR2, TMEM106A, CDC42EP4, MTMR11, FZD3, ITSN1, MESP1, MPO, ATRN, TCFL5, PLOD1, CLCN5, LAMP3, DNMBP, ZBTB47, SH3BP2, SPINT1, P2RX4, ZBTB40, LRRC55, CFAP58, ITIH1, CLN8, RBBP5, UBXN2B, HIP1, MTHFR, DNASE1L1, EXTL3, MYO5A, ARSD, GBGT1, TGM2, IFNAR1, PATE1, KCTD11, ADGRA2, PGPEP1, ARHGAP19, EIF4G3, ADAM8, MS4A14, RASGRP4, HPSE, UBE2Z, CD109, MAML3, SMC1A, IRAK3, ASGR1, PDK4, ZFTRAF1, BAALC, IGF2BP2, TANC2, CMTM4

Column: 12864_2014_6490_MOESM16_ESM.xlsx-up-mRNA-Unnamed_8
Genes (357): SLC25A27, PAM, AICDA, HIP1, TCFL5, CMTM4, HSDL2, NRP1, FCHO2, TMEM144, DISC1, ING5, F11R, GNA12, BRCA1, PTPRD, H1-0, NFYA, BCAS1, RPS6KA1, DESI1, HSDL1, ANKRD36B, MTMR4, TTYH3, AVL9, CCDC159, SRRM3, ZNF561, HCK, ITSN1, TWSG1, PTGFRN, GINS4, QTMAN, TMEM170B, PAX6, FSTL3, PSD3, KLB, DNAAF9, ZBTB34, CHRNA7, RYBP, GALNS, EMP2, TET2, SLC39A7, RTN4, H2BC12, DOK1, P4HA2, LEPR, EMC3, RAB28, PATE1, CYFIP1, DNAL1, ACSS2, IL13RA1, UBE3D, DCAF6, SRGAP2, KIF13B, RGL1, CTSH, DNASE1L1, ARL6IP1, DAW1, LTA4H, ATP6V1A, PINK1, SLC9D1, CLMN, NGEF, SYCE3, FGD6, CIDEC, ANO7, SNX21, DONSON, CIRBP, PLEKHO2, TENT5A, PLXNB2, SH3RF1, PLCD3, TMEM107, LHFPL6, ST3GAL6, CHST15, ARHGAP18, FSCN1, ELOVL3, KLHL2, ANO6, PLCB1, CEP72, SLC25A13, RAP1GAP2, NEDD4L, ARL11, CHRFAM7A, PKD2, ADGRV1, C11orf68, REV3L, ACTG2, TBC1D12, OAZ2, TRIOBP, FAM161B, HIPK2, MYO5C, CLIC4, PSCA, ATP6AP1, PLOD1, WBP1L, MAML3, PDE4DIP, UBE2Z, ADGRA2, EYA3, RENBP, IL1A, CBX5, STX2, CREG1, MPC2, SCUBE1, DOCK4, GLIPR2, TRIP10, RAP2B, FAM234B, KCNE5, NFASC, NCF1, SNX27, METTL6, NRBF2, B3GNT5, WIPF2, PHC2, MYOM1, MLEC, C3orf18, KALRN, S100Z, HEXA, CTTNBP2NL, INTS11, CD109, STXBP1, MTF1, SHKBP1, RBBP5, FES, AP3S2, FEZ2, MGLL, DNMBP, MOB3B, PHLDA1, TFEC, SKAP2, DMXL2, BLTP3B, CFAP58, SEMA3C, FRY, NRSN2, FGFR1, HBEGF, ITPRIPL2, FLVCR2, CANX, CAMSAP2, AGRN, TNFRSF8, CDC50A, DENND11, CAV1, CRAT, ZFPL1, MOSPD2, FAM174A, SULF2, CEP170, CNNM4, CYB5R3, PPM1F, RNF121, SAMD4B, TPTE, ZNF264, TESK2, ATRN, DOCK5, LILRB3, PIK3R2, ATP8B3, DENND1B, CD9, IGSF3, SSX2, QSOX1, PAK1, MEGF9, SQLE, GNS, KLHL8, FGD4, ERI1, RAB3D, SHTN1, TRIM39, SLC66A3, CPD, HAL, ADAMDEC1, SIRT6, SLC60A2, ZNF521, ASGR1, ADRB1, SMC1A, ZBTB47, KREMEN1, RTL5, VRK2, TTPAL, CTNNA1, AHRR, APH1B, SDC4, SPIRE1, TYROBP, PCNX2, ATG7, DRAM1, KIF1B, SIPA1L2, MS4A14, PSAP, PAPLN, HNMT, CALCRL, EFNA4, KCNA7, SNX30, CCDC88A, PCNX4, VAMP3, ZNF697, MED20, LASP1, NBR1, LIF, TMUB2, MYO1E, CCDC77, NCF2, CTNND1, KMO, NMNAT1, RRM2B, FZD3, AZI2, PDLIM5, MAGT1, C8orf34, RFC2, CLEC1A, CALML4, WNT9A, FAM114A1, GRB2, RBM47, LRRC55, IFI30, OPN3, RHBDF1, SYT2, CHD2, PTPRJ, PAQR5, PKD1, NPHP3, MGAM, IRAK3, BPNT2, PCGF3, LYNX1, MKNK1, SH3BGRL3, F3, CLCN5, PHLDA3, BTNL2, SDF2, ARRDC4, NACC1, SLC31A1, LMAN2L, BEST3, MMP19, PIWIL4, SERTAD2, MPZL1, FAM149B1, SLC44A1, LCOR, ZDHHC22, NEU1, NT5DC2, CXCL14, FBXL12, FLCN, SGK3, FLG, SH3BP2, MCFD2, RER1, ERO1A, LRRC27, TMEM106A, LCORL, KANK2, LEPROT, IFNAR1, LTBR, ST8SIA4, GSTT2, NPTX1, PEX11A, COL9A1, CYBRD1, LAMP3, MUSK, MITF, PHTF1, ZBTB40, MAFG, DENND10, TFE3, ADAP2, LILRB4, PDK4, UTRN, RSPH9, ABCD1, SIRT7, PPP4C, FADS1, ABCA1

Column: 12864_2014_6490_MOESM16_ESM.xlsx-up-mRNA-Unnamed_10
Genes (369): SLC43A3, SLC66A3, LYNX1, DRD2, ATP6AP1, MNT, CDR2L, ADM, CDC42EP1, ASGR1, TRIOBP, ITGAV, SIRT6, MPZL1, PTPRJ, VDR, SPACA6, PKD1, EGFL7, ENG, BCORL1, RPS6KA1, CD151, RHBDD3, UTRN, BICDL2, LIF, NFASC, KCNA7, ADGRV1, SNX27, SEMA6B, SLC24A4, PAX6, PELI3, LENG1, COL9A1, TSPAN3, ATP6V0A1, HCK, TMUB2, ITSN1, DOT1L, PTPRD, GNA12, RAB28, SH3RF1, RAP1GAP2, LILRB4, NGEF, RSPH9, EFNB1, ARL6IP1, EIF4G3, DOK1, EPHA8, SIRPA, ANPEP, MAPK3, SYT2, MLEC, CHRFAM7A, FBLN1, TFE3, SLC25A11, SLC44A1, NPTX1, TMEM266, CIMIP2A, ACSS2, ANKRD11, SLC26A6, MCFD2, CALML4, FRY, LMX1B, GABBR1, UBTD1, IL1RAP, PPM1F, STBD1, RAB44, ARL11, QSOX1, GNS, DYNC1LI2, TTN, DNAL1, PHLDA1, LILRA3, METRNL, CD300A, POR, ADGRA2, CLCN5, SLC37A2, ESRRA, PIK3R6, AKT1S1, ATP6V1A, DTX2, GATA4, OLFM1, CLN8, PLEKHO2, IL10RB, WNT9A, IRAK3, MAGEC1, RASGEF1C, SERTAD2, PDLIM7, BMF, TANC2, FGF11, RYBP, BCL7C, GPX1, OS9, FUT7, ALOX15B, MSRB2, NCKIPSD, GLTP, ETV3, ACAD10, CLPTM1, ALDOC, PLCB1, RIN1, SLC27A1, SLC4A1, OSCAR, TK1, PSD3, FAM149B1, KANK2, PNKD, MYO5A, POLI, FADS2, NACC1, ATP6V1B2, RNF40, DNAAF9, SIRT7, DDB2, PCNX2, IFNAR2, TET2, IGSF3, NRG2, SDC4, TFPI2, IRAK1, NBR1, NEU4, PID1, ADORA3, TTLL12, SRRM3, TNFRSF11A, PLCB3, SLC13A2, DAP, SPINT1, SLC60A2, ASPHD1, STX6, SPNS1, GSTM3, ABCC6, UBE2Z, DISC1, RGL3, QTMAN, PTOV1, GLIPR2, TMEM107, ITPRIPL2, PHETA1, FTL, F11R, ACADVL, RNASET2, CHRNA4, PLEKHJ1, GPRC5C, SLC38A10, FRMD8, CABP1, RTL5, DENND11, PHC2, EXTL3, SLC9A1, CYB5R3, CALM3, CYP1A1, PLOD1, SLX9, GALE, NFIC, PLXNA3, LRFN4, CLMN, FAM234B, ODF2, TRIP6, KIF13B, MYO1E, LMAN2L, LTBR, TTPAL, PCGF3, CKM, RPTOR, MMP14, ENKD1, LIN7A, HIP1, RNF121, EPHB3, ZNF653, CETN1, DAG1, CMTM4, PDE4DIP, ANO7, HSPG2, PTGFRN, RAB40C, SLC22A13, MTF1, MMP19, ANG, ATG7, CDKN1A, GBGT1, TESK2, AGRN, BRCA1, ZNF697, CPTP, NCOR2, SERPINB1, GALNS, GTPBP2, AP3S2, STK35, ATP6V0B, KLRG2, GPR143, BSCL2, AGPAT2, DNMBP, ABHD11, TPD52L2, SLC39A7, HIC2, APH1B, OAZ2, HIPK2, KREMEN1, ZBTB47, SEMA3C, FRMD3, UBXN11, LPO, SMC1A, B3GNT8, PPP1R13L, LCORL, ASF1B, RGS12, NRSN2, TNFRSF8, ATOSB, AHRR, PSCA, PGPEP1, ARHGAP19, CHD2, WDFY3, UNC119B, ASAP3, TGM2, FSTL3, ACTG2, PAQR5, CYB5R1, EMP2, KIF1B, PDIA3, IQSEC2, PLVAP, VPS37C, SLC16A3, ARPC4, WIPF2, RTF2, MAGEA6, AVL9, CNNM4, MAFG, RFX2, GRB2, ANO10, TTYH3, GORASP1, RNF215, CCDC159, C3orf18, PNPLA2, PLXNB2, KLF10, PHLDA3, MGAT1, LYPD1, TMEM106A, SLC15A3, ADAP2, NFYA, FZD3, MEGF9, SHKBP1, ZNF785, BSG, OPRL1, MBOAT7, PSAP, EHD2, SEMA3B, HM13, NT5DC2, MCOLN1, TNS4, RAP2B, SERPINB6, SNX30, MEF2A, NR6A1, PLD2, PGF, WBP1L, KCNE3, TMEM170B, GLIS2, SRGAP2, RER1, TSC2, AP1S1, SESN2, ZBTB7B, THAP8, SH3BP2, STYXL1, PIK3R2, ZC3H10, RAB17, IL18BP, BAIAP2, DNASE1L1, MTHFR, CYBRD1, MOSPD3, MICALL2, UQCRC1, MPO

Column: 12864_2014_6490_MOESM21_ESM.xlsx-KEGG_Cell_Cycle-Unnamed_1
Caption: mRNAs and corresponding miRNAs associated with the cell cycle are shown in Additional file **21**  Additional file 21: Down-regulated genes targeted by up-regulated miRNAs involved in the cell cycle. The given mRNAs were down-regulated 20 hours after irradiation but their targeting miRNAs up-regulated. The genes were clustered according to their biological function: cell cycle. The statistic column lists the number of reference genes in the category (C), number of genes in the gene set and the category (O), expected number in the category (E), ratio of enrichment (R), p-value from the hypergeometric test (rawP), and the p-value adjusted by the multiple test adjustment (adjP). For mRNA, the gene symbol, Entrez gene ID, and value expressed as log2 (sample/control) are given. The corresponding miRNA, intensity value expressed as log2 (sample/control), and correlation coefficient are stated. (XLSX 11 KB)
Genes (5): ORC2, CDC14A, ATM, MCM6, BUB3

Column: 12864_2014_6490_MOESM15_ESM.xlsx-down-mRNA-Unnamed_2
Caption: The corresponding down-regulated target genes of these seven miRNA are given in Additional file **15**  Additional file 15: Seven up-regulated miRNAs 20 hours after IR and their negatively correlated target genes. Using Sylamer analysis, miR-887, miR-1306, miR-1180, miR-1268, miR-371-5p, miR-630, and miR-595 exhibited enrichment of seed regions in the set of mRNAs down-regulated 20 hours after IR. Each miRNA, its target genes, and the number of seed regions within each gene are shown. (XLSX 23 KB)
Genes (17): IL18R1, BEND4, IGF1R, BTBD9, FNBP1, NEK7, GRAP, CLEC2D, MTO1, FOXP1, SMPD4, DDX31, ATP9A, DLG3, IL13, ZSCAN25, GALM

Column: 12864_2014_6490_MOESM15_ESM.xlsx-down-mRNA-Unnamed_4; 12864_2014_6490_MOESM15_ESM.xlsx-down-mRNA-Unnamed_8
Genes (77): OTUD7B, TRIB2, ATAD1, TXK, MPRIP, ZBTB10, CHMP7, MINPP1, PLXDC1, DHRS13, WDR33, PITPNC1, FBXW4, CDC7, SP140, DOCK9, NOG, GALNT10, AFDN, CEP290, ATP9A, GART, DNAJA3, ODF2L, GTPBP8, IKZF3, AGAP2, ST6GAL1, PSME4, STYK1, WDR5B, OVGP1, STK4, ATRX, PDE4D, SAMD12, NLRC5, SETD2, RFX5, SACM1L, PPFIBP2, BLNK, PTPRC, KIF3A, CLEC17A, PLEKHA2, CASD1, BMI1, EMB, TTC14, TRAPPC10, CDC42SE2, RFFL, EPB41, MTMR1, GRK2, ZNF44, BTBD9, TAF8, FNBP1, IGF1R, SLC18B1, PSD4, NKTR, BMPR1A, TIAL1, OTUD3, IKZF5, SPRY1, GCSAM, KIF5C, KPNA5, ZNF507, SERPINH1, DNMT3A, LIG3, MAN1C1

Column: 12864_2014_6490_MOESM15_ESM.xlsx-down-mRNA-Unnamed_6
Genes (197): COL19A1, ZSCAN25, MFN1, ZNF792, PAIP2B, MID2, NKTR, CDC14A, CD19, RYK, UGT8, PHF19, RASA2, IKZF1, SPIN4, RFFL, ORMDL1, ELAPOR2, FOXP1, LNPEP, KLF6, SPEF2, IL13, TBC1D2B, PASK, LBH, DNAJC30, PTPRB, MTO1, NSD1, ALS2, GPR155, CNOT6L, JADE2, SIRAL2, SCML1, DHX36, IL18R1, SAMD12, MRPS25, ATRX, FOXJ3, ODF2L, RPRD2, ATAD1, N4BP2L1, UBE2D2, CD99L2, ABLIM1, CEP290, TXK, IDE, GNB1L, CHD7, STAT4, CLEC2D, SCML4, MPZL3, ARHGAP12, PTPRK, ZNF48, PDE4DIP, NEK7, DNAJA4, STK4, ZNF496, ZNF74, USP53, CD6, ELP2, EPHA4, H4C5, NUMA1, PDE4D, OTUD7A, DLG3, MIER1, BEND4, NCAPH, SMPD4, ZDHHC23, AGAP2, BRWD1, CEP97, MYEF2, TTC39C, DDX11, DLG5, ZFYVE28, CHIC1, PLXDC1, CBX7, FCHO1, NECTIN3, PTCD3, KLHL25, PSME4, CAMK4, NDRG4, NKD1, ATP9A, MS4A1, NKRF, NFATC2, FGF9, TSPAN14, NUDCD2, TNIK, MTA3, SRPK1, PRRT2, RANGAP1, DUSP16, PIK3CA, PRKACB, HSPA4, FLVCR1, ZRANB2, NMT1, APOL4, BTBD9, SNED1, TRAPPC10, POLR3E, COLGALT2, C1orf21, SCYL3, ASS1, PYHIN1, GALM, MAPK8, EFNA1, RIC3, ZNF780A, TNRC6B, MAP3K9, FCSK, GFOD1, LY9, SGTB, KCNA3, DIS3, ESR2, MTAP, ANAPC1, DDX31, ARAP2, NYNRIN, USP35, JADE1, AFDN, RBMS1, PLCXD2, ADD2, NIPAL3, TIMM9, IFNG, HBS1L, SLC7A6, FBXO44, DOCK9, MRTFA, RIF1, IGF1R, MGAT4A, KLRK1, FLYWCH1, RORA, ATP2B4, FNBP1, MAP4K2, SGPP2, WWP1, GRAP, ATM, NUAK1, EML4, TRIB2, FAM241B, CSNK1G3, OGT, DHRS13, IL16, GDPD5, AFF3, TBL1XR1, KLHL6, PDHA1, ABCB1, C1S, HSPA8, CACYBP, TPRG1, ZNF541, SLC25A12, BCL11B, ZNF44

Column: 12864_2014_6490_MOESM15_ESM.xlsx-down-mRNA-Unnamed_10
Genes (378): ZNF74, NMT2, ZEB1, PIGC, TAF6, KIF3A, NSD2, GFOD1, PTPRC, KLRG1, AUTS2, TMEM63A, CFAP97, USP9Y, ZNF507, GSE1, TLK1, AIG1, GPRASP1, MTAP, OTUD4, SLC20A2, AKAP5, MMS19, MYO6, MCOLN2, CCDC102B, ANP32E, NKD1, BMAL1, PIK3CA, MTR, NECTIN3, SLC18B1, DGKE, ARID1B, KDM5D, RIF1, SLC26A11, PITPNM2, ARHGAP5, PDZK1, METTL14, MID2, IL18R1, RPRD2, GNLY, USP53, ZNF608, MPHOSPH9, ZNF48, CSTF3, NAA25, SETD2, ATOSA, TGDS, DIS3, LMNB1, CDC14A, SACM1L, PDE4DIP, MTMR1, AMIGO2, RFFL, MED23, MRPS25, C1orf21, SRPK1, RLN1, STK17B, EMB, CHRNA5, PAWR, SF3B3, CCDC186, KLF6, CEP97, MIA3, IKZF3, TRO, MYEF2, GALNT3, SYNRG, COMMD3, SP140, INPP5D, MTO1, ELOVL4, PSME4, IP6K2, GSTM2, NAP1L4, NEK7, ARAP2, TUT4, INPP4A, PAIP2B, CDC7, MAN1C1, IKZF5, RPE, SENP1, PHF6, RBM12B, PLAG1, MTM1, ICOS, GLCCI1, DNAJB4, STK4, USP20, RAB14, TRAF1, SSH2, OTUD7A, MEN1, NSA2, CEP290, SLC5A3, CCAR1, DPY19L4, SLAMF1, PPP2R5C, ATR, RIPOR2, RSBN1L, ZC3HAV1, TRAPPC10, OTUD7B, ATM, FHIP2A, TBC1D8B, INVS, SLC25A12, MS4A1, TBC1D2B, SYTL2, HSPA4, CASD1, OGT, HEMK2, TXK, ANAPC1, RASGRP1, SGPP2, CDKN1B, OR10H2, CACYBP, ADD2, SLF1, PRPS1, JADE2, CLIP4, CDK8, TCF7, GKAP1, TXLNB, CNR1, DTNBP1, CAMK4, MAPK8, SAMD12, RHPN2, BEND4, SIT1, IL7R, SCML1, WRN, AKT3, PDHA1, CNOT6L, SLC3A1, ZNF441, ATXN7L1, FOXP1, DOCK9, CMC1, CHIC1, KLHL6, MSL3, MIER1, C21orf91, ATP2B4, HSPD1, ABCE1, ST3GAL5, NXPH4, PRKACB, PTBP2, DYNLT3, CEP78, TTC14, ZSCAN25, RPA3, FLYWCH1, CEP85L, RIC3, PARP8, DNAJA4, IKZF1, FBXO3, AKAP9, ZNF780A, IDE, USP48, ZSCAN18, BMI1, AK3, CAMK1D, LNPEP, EIF2B5, ZNF780B, SGTB, RYK, CCDC66, TIGIT, KRABD5, LEPROTL1, SKIC3, ANKRD13C, MAT2B, UGCG, TNFRSF13B, TMA16, GALC, ATAD1, TGFBR2, SLC22A17, ABL2, BRF1, PTPRK, PDE4D, MGAT4A, LARP4, ANP32B, CEP68, USP45, N4BP2L1, PLEKHA2, PTPRB, CDCA7L, DHX36, ODF2L, ARHGEF7, WDR5B, ZNF44, TRIM52, BEST4, ALG6, CAMK2D, RORB, TC2N, NIPAL3, EPHA4, GTPBP8, HSP90AB1, CAMK2N1, PM20D2, EBF1, RORA, KPNA5, NDC1, SPRY1, VPS13C, MTX2, ERAP2, USP47, KCNA3, MICU3, ATRX, AMIGO1, SFMBT1, XKR6, TBC1D32, ZNF248, TNRC6B, FOXJ3, FAM221A, CD99L2, HABP4, FLVCR1, CRBN, NUDT9, TBL1XR1, TMEM132A, ABLIM1, TRAF5, MRPL32, NKTR, EHMT1, GCC2, NSD1, LAYN, ZBTB10, PLEKHA1, HACE1, BRCC3, EPS15, WIPF1, TMEM181, SPIN4, EOMES, SAMD3, FAM3C, STAT4, ZFP42, CD28, DDX31, TAF8, CLEC2D, THEMIS, ANK3, RP9, TMEM106B, UGT8, PTPN22, SCYL3, DOP1A, BLNK, NUP205, NUP43, HNRNPA3, AFDN, WDR33, HBS1L, ABCB1, IL23R, DEPDC7, KIF21A, ELAPOR2, PRPF39, PCGF6, DDRGK1, MORN3, PLCXD2, NXNL2, BICDL1, RADX, CLCC1, NFATC2, PPFIBP2, RFX7, WHAMM, FNBP1, JAK3, RAD52, OVGP1, RBL2, CMSS1, TPRG1, XCL1, STIM2, GFI1, IGF1R, MAGED2, ARHGEF3, MALSU1, SLAIN1, ZNF420, ZNF678, BRWD1, MLLT3, PDE7A, KLHL9, OTUD3, CEMIP2, CDC42SE2, PITPNC1, IKZF2, PERP, ZC3H12D, TMEM71, FGF9, SLC7A6, MAP3K9, MAP4, TPD52, ABCA5

Column: 12864_2014_6490_MOESM15_ESM.xlsx-down-mRNA-Unnamed_12
Genes (92): MYEF2, ARHGAP5, CNOT6L, ZNF74, IL16, NUP43, DGKE, FOXP1, VAMP2, ZBTB10, GIMAP4, DENND2D, RORA, ATM, LPIN1, FLYWCH1, TPRG1, LEPROTL1, RAB30, SFI1, EPHA4, IKZF1, DUSP16, PITPNM2, CHMP7, MAP4, TLK1, ATRX, BTBD9, STIM2, OR9Q1, CMC1, TMEM71, HBS1L, GNB1L, CD28, ZMYND8, PLEKHA1, USP9Y, EHMT1, C21orf91, ATAD1, CAMK1D, TBC1D8B, FLVCR1, ADD2, RNF212, CDKN1B, CAMK2D, SFMBT1, KIF3A, C1orf21, TBCD, MIA3, RBMS1, SLC10A7, TMEM106B, KIF21A, PITPNC1, TMEM181, COLGALT2, TNRC6B, NSD2, KLHL25, CHIC1, PSME4, EMB, ZNF343, IL13, PRDM2, TAF8, EED, KCNA3, AKT3, SLC5A3, ZNF496, AUTS2, CLEC2D, SH2D1B, FANCA, ABL2, WDR5B, ZNF507, ZNF780A, MGAT4A, ACP1, FBXW4, POLR3E, NPAT, RANBP9, KIF5C, JADE1
